Paper: PMC6882144
Source: Rummagene, which extracts columns of genes from supplementary tables. Genes are given as human symbols even where the study used another organism, and not in the table's order.

Column: 12935_2019_1040_MOESM1_ESM.docx-0-Gene_Name
Caption: ∆Ct was used for subsequent analysis. The primers used are shown in Additional file **1**  Additional file 1. The primers used for our RT-qPCR assay
Genes (31): ABCB5 AEBP1 AKT1 CAGE1 CDH1 CDH2 CTNNB1 CXCR5 EED EGF EZH2 FUT2 GAPDH GFAP KHDC1L MAPK8IP1 PDGFA PDGFB PHF14 PTEN RBBP4 RBBP7 SNAI1 SNAI2 SUZ12 TGFB1 TGFB2 TGFB3 VEGFA VEGFB VEGFC
